Paper: PMC8849529
Source: Rummagene, which extracts columns of genes from supplementary tables. Genes are given as human symbols even where the study used another organism, and not in the table's order.

Column: ppat.1010294.s011.xlsx-Sheet1-Table_S1_siRNA_duplxes_used_in_this_study
Caption: sequences targeted these ESCRT subunits in this study were listed in Additional File 1: **S1 Table**  siRNA duplxes used in this study.(XLSX)  Click here for additional data file
Genes (21): CHMP1A, CHMP1B, CHMP2A, CHMP2B, CHMP3, CHMP4A, CHMP4B, CHMP4C, CHMP5, CHMP6, CHMP7, PDCD6IP, SNF8, TSG101, VPS25, VPS28, VPS36, VPS37A, VPS37B, VPS4A, VPS4B
